Paper: PMC7689184
Source: Rummagene, which extracts columns of genes from supplementary tables. Genes are given as human symbols even where the study used another organism, and not in the table's order.

Column: main.nxml--Gene
Caption: polymerase chain reaction was performed with normalization to glyceraldehyde-3-phosphate dehydrogenase. Primers are listed in **Table 1**  Primer SequencesTRADDFADDMALT1Caspase 8TRAF2RIP1RIP3p40phoxp47phoxp67phoxNOS2ATG5ATG16L1IL8IL12p40GAPDH
Genes (10): ATG16L1, ATG5, CXCL8, FADD, GAPDH, MALT1, NCF1, NOS2, TRADD, TRAF2
